Paper: PMC13708066
Gene lists read by software from the paper's tables and supplementary files (Rummagene). Names were converted to human gene symbols, whatever the organism studied; row order is not kept.

Column: v1.xml-Table_2-Type
Genes (9): BAX, CASP3, CYP2B6, CYP2C19, CYP2C8, CYP2C9, CYP2E1, CYP2J2, CYP2S1
